Paper: PMC8511155
Source: Rummagene, which extracts columns of genes from supplementary tables. Genes are given as human symbols even where the study used another organism, and not in the table's order.

Column: 41467_2021_26095_MOESM5_ESM.xlsx-Fig_4C-Unnamed_1
Genes (8): KIF13A, RNF11, VPS37A, ZBTB4, HBP1, MAPK6, ZDHHC7, CLIP4

Column: 41467_2021_26095_MOESM3_ESM.xlsx-FC_log2_1_5_fold_p_0_01-Gene_Symbol
Caption: Supplementary Data 1
Genes (666): KCNK2, TAF1B, PARD3B, HMGCR, FDX1, STEAP1, ALG1L2, GPAT3, PGBD5, MYBL1, TANGO2, SAA2, SMIM13, BAIAP2, GJA1, GET3, CD36, ZC2HC1C, INPP5F, TMEM117, ADAMTS16, FKBP1B, TUBB2A, CYP17A1, TMEM178A, NAV1, TMC7, SSH1, FICD, PRPS1, SLC14A1, TAPT1, ZFYVE16, ELP6, TXNDC9, NSMAF, GPATCH11, TAF5L, SLITRK3, LINS1, LRRC39, FKBP15, ZMAT3, AHRR, KRT33A, CNN1, PIGA, SMARCD1, SEMA7A, NDUFB2, MICALL1, COLQ, NIPAL2, DHRS3, DCP2, CCDC169-SOHLH2, ATP13A2, KIF21A, RDH10, BHLHE40, MERTK, CA1, ADGRL4, NTNG1, PLAU, TAS2R14, DNMT3A, PIPOX, SLC35D2, SPOPL, VEPH1, NR1D1, CDKN1C, C11orf87, SMURF1, ITGA5, TNFRSF12A, KRTAP1-5, CERCAM, MRPL58, CLIC3, IL1B, PREP, SMARCB1, PTPRJ, FBLIM1, RANBP3L, PKDCC, ALYREF, AQP1, HMBOX1, FAM171A2, CCDC32, ANKRD10, ACSL4, ERG, CSF1, CIAPIN1, ARL15, NR1D2, CXCL5, LRRFIP2, MCU, FSTL3, CKB, CD164, COPS7B, FAM114A1, TPRG1, RAB40B, LRRC2, HSD17B11, KIT, SCN4A, AKR1C1, TGFB1, DPH7, NGF, YIPF6, SEMA6C, CYP2U1, SEC24C, CLCN5, LILRB1, TSPAN13, CLIP1, SLC7A11, ZNF397, GEM, ZDHHC7, IGFBP3, CCDC66, TMEM198, PIGN, EPDR1, JUND, TPRG1L, LRRN1, SLC9B2, PDE8A, RPS6KA2, TOR1B, HBP1, PFKFB4, NID2, PTGFR, SPIRE1, IL1RAPL1, ENTPD7, SHC3, THUMPD1, CRACD, BTG2, TTPAL, CERS1, CRABP2, JCAD, CAMK2N1, MYO5B, VPS13D, MYL5, RPIA, ENPP5, GALR2, ACADSB, GFRA3, HDIP1, SLC16A13, CNIH2, TP53INP1, ABT1, YWHAH, C5orf24, PAPPA2, CYLD, NHLRC3, COLEC12, JUNB, LPCAT1, RENBP, EBF2, C1orf105, ABLIM1, RARRES1, LMCD1, SEC22B, ANKRD6, PCDH19, PRR22, IDI1, FAM111B, TTYH3, DRD1, TMEM45A, ZDHHC11B, MAP4K3, DHCR7, TUBB3, NRN1, STC2, PPIAL4C, MMP11, PGK2, LAMB1, FCER1G, BEST1, ARHGAP22, SFRP5, FAM222B, VPS37A, FITM1, YPEL2, TMPRSS11A, PRKAA1, MAPK6, VTA1, NRP1, AMIGO2, CATSPERG, PEX11B, APOBEC2, E2F5, RNF144B, EGR2, ANKAR, ATP1B1, ADAM19, FBP2, NPAS3, HSPB8, CRIP1, MINDY3, PLEK2, AOX1, SERTAD4, HOMER2, RTKN2, ALG1, TDRKH, LRRC17, PTEN, MEST, CDADC1, REEP3, TMEM140, KIF13A, SCG2, TES, CIART, HES6, SYT1, LZIC, CLDN12, NAALADL2, SCML1, MS4A12, TGM2, IFFO2, VWA5A, MCM9, POLR3B, MCM8, SMG8, PTBP3, SLC4A7, ABCA1, PIP4P2, ZBED4, LANCL2, LMAN2L, JPT1, EXOC3L1, GCFC2, CREBRF, GALNT13, LAPTM5, ACY1, SAMD12, SLC6A8, ANXA3, NSG2, ADAMTS14, SLC35C1, NT5DC3, DYNC1LI2, ACLY, CTSK, RAET1E, FGF7, LMBR1L, FRZB, FILIP1L, KPRP, TRAF4, RAB8B, CYP26B1, DEFB103A, ZNF10, RAB18, PCTP, KATNAL2, STK40, UNC93B1, TDG, SEC24A, TSPAN16, ADGRG1, KRTAP9-7, MTUS2, IGFBP1, DRC5, GPC4, PLCB4, RTTN, EPHB2, PACSIN1, TIGD4, CCL25, PKD1L2, CD83, FAM24A, RRM2B, ADAMTS2, TAGLN2, SLC12A8, JDP2, GFPT1, SEMA6A, CGB1, SH3BP1, STAT2, RRAD, UBASH3B, BHLHE22, RFX8, HAPLN1, DEGS2, LURAP1L, STMN2, MYL4, SNAI1, PPIF, SHISA2, ANG, B4GALNT4, MYCBP, TSPAN33, C1QTNF3, HAS1, IFNA4, ARFGAP2, HAPLN3, C1orf50, IL1R1, RASSF7, MAMLD1, RAB15, RGS16, PLEKHA1, DHCR24, NKD1, GJD4, TFPI, HPRT1, FSD2, COL27A1, TP53I3, DCTN5, MAP2K3, FNDC1, NCKAP5L, PIP4P1, SAA1, ITGB8, HMGCS1, MDFIC, GNAZ, SERPINB9, GABPB2, NAP1L5, FBXO32, SENP2, GABARAPL1, DESI2, TRAK2, YOD1, ZDHHC21, THNSL2, LDB3, PRKACB, MAP3K20, GPR180, SLC25A20, ATP8B4, TFPT, PDZD2, MLLT11, CYB5A, SH3GL2, NOX4, TNFRSF21, CLEC2B, EVI2A, MRAS, GALNT1, RGS2, ST6GALNAC4, EPHX2, NABP1, GSS, HBEGF, FLNC, GPR137B, PLOD2, TMEM95, PON2, PLA2G15, STRADB, ITGB4, CNTF, ATP6V1B2, EPG5, BGN, MRPL17, PRR16, CMKLR2, GSG1, PCBP4, ADAMTS12, ATOSB, TSACC, SLC20A1, SBF2, SYNPO2L, GALNT10, ETV5, ST3GAL4, TMEM167B, UFM1, CNN2, KITLG, C1orf56, TPM2, SPDYE1, BCO1, FABP3, NUDT1, RFXANK, SERINC2, WDR45B, ZBTB34, NFE2L3, G0S2, KLHDC3, FYCO1, RBBP9, SLC25A24, NREP, DEK, AZIN2, MIGA1, PPL, SLC2A1, DYSF, ZNF93, SLC7A5, AOAH, ATP6V0E1, RNF11, COMP, RBBP8, KRABD1, COL4A1, KRT31, ADGRG6, GJB2, PYGB, PLPP3, CFAP69, MYH2, NAV3, SNX17, CXCR4, PHAF1, DENND4B, STK38L, VAMP3, FBXW8, VIT, MYOG, DCLK2, ARHGEF25, ADSS2, ETS1, HSD17B10, EXOC6, PHF11, PEX10, CCM2, GADD45B, MXRA5, SRL, TMEM38B, MEDAG, ABCB5, CCNJ, LRP4, TMEM47, FNIP2, LIM2, GPRC5B, PDSS1, SOHLH2, KDM4B, CHST4, RASL12, WDFY3, BCR, ENTPD6, DLG5, THOC3, ZMYND11, MYH1, GXYLT1, TPCN1, SELENOI, MFAP2, TGFBR1, TRIM23, FHL1, AVPI1, NPR3, TAF1A, FLRT2, CST6, EPYC, MDK, CLIP4, PNRC1, PRRX1, PLIN1, C1QL4, JMY, CSRP3, SLC16A9, PRUNE2, ROGDI, KLHL15, TSPAN2, PLPP4, PGK1, TMEM41A, ZBTB4, LEPR, SLC49A4, TBC1D25, KCNJ15, LCE3D, AFTPH, GNPTAB, EML4, CD55, UNC45B, FAM76B, SLC29A1, VMA12, CHN1, PGBD2, RNF128, EVL, LYNX1, LYPLA2, CHPF, CGB8, ECM2, PPT1, NACC1, STARD10, GRIN3A, AVL9, S100A12, VASH2, ALDH3A2, CACHD1, MYCL, SLC40A1, ADAMTS4, TUBA1A, SPRED3, LTF, VCX, STK10, MTF2, FAH, KRT80, GBE1, KIF3C, ANTXR2, ACAT2, AXL, DPPA3, GPRASP2, TBC1D10A, SLC8A3, SMIM20, MYT1L, TMEM64, MAP3K1, DRP2, PIK3C2B, TGFBR2, PIM2, ANKRD46, CHSY3, BCL11B, PDGFA, B4GALT3, LGR4, SYT11, CAP2, DKK2, KRT18, SLC24A2, KIF26B, TAAR6, TASP1, NOD1, GPX7, PTPN21, RHOH, FHL3, RASSF4, DSEL, RAB21, MRLN, AEBP1, CHST3, KCNQ3, GAGE10, CACUL1, SNX25, CCN5, TIAM2, NID1, ACBD5, ZEB2, SAMTOR, KCTD2, PSG1, VLDLR, GALNT7, PAK1IP1, CAB39L, TENT2, CBX6, LEP, COL5A1, PHF20, MAPRE1, ADH1C, GALNT2, CTPS1, NOL4L, ELN, KIAA1549, MYOM3
